Paper: PMC11873876
Gene lists read by software from the paper's tables and supplementary files (Rummagene). Names were converted to human gene symbols, whatever the organism studied; row order is not kept.

Column: sj-xlsx-1-bbi-10.1177_11779322241271565.xlsx-Sheet1-Bioinformatics_driven_investigation_of_signature_biomarkers_for_Triple_Negative_Breast_Cancer
Genes (43): ANP32E, CCNB2, PRC1, BUB1, CCNB1, NUSAP1, KPNA2, ATG5, KIF2C, UBE2S, ZWILCH, RRM2, CCNA2, TTK, TPX2, EZH2, ALYREF, DTL, PNP, UBE2T, SMC4, TOP2A, MELK, CEP55, PRR11, CKS2, CDC20, CTPS1, AURKB, CENPA, MSH6, ASPM, TYMS, UBE2C, MAD2L1, CDK1, KIF11, CENPF, AURKA, BIRC5, ANLN, ATAD2, ECT2

Column: sj-xlsx-1-bbi-10.1177_11779322241271565.xlsx-Sheet2-Unnamed_8
Genes (30): KANK3, INMT, SCARA5, TRIM4, FXYD1, ACACB, PLAC9, PGM5, ADH1C, GPIHBP1, SH3GL3, VEGFD, ABLIM3, DNAH3, OPHN1, C16orf89, PDE2A, PEAR1, TNXB, SCD5, RAPGEF3, ARHGEF15, ANKRD20A1, CLDN5, ADGRA2, RECK, HLF, ZBTB16, PAMR1, SCN4B
